Paper: PMC12184902
Gene lists read by software from the paper's tables and supplementary files (Rummagene). Names were converted to human gene symbols, whatever the organism studied; row order is not kept.

Column: pdig.0000889.s003.docx-0-Variables
Genes (12): ACE, ARCN1, ARSA, CNTN3, CS, DMPK, MITF, NDP, NR3C2, POR, TFF2, UBAP1
